Paper: PMC12877387
Gene lists read by software from the paper's tables and supplementary files (Rummagene). Names were converted to human gene symbols, whatever the organism studied; row order is not kept.

Column: ab-25-0181.nxml-Table_1-Gene
Genes (9): BAX, CASP3, CDK2, CSN1S1, CSN2, CSN3, ELF5, PCNA, UXT
